Paper: PMC4878677
Source: Rummagene, which extracts columns of genes from supplementary tables. Genes are given as human symbols even where the study used another organism, and not in the table's order.

Column: v1.xml-Table_1-Gene_Name
Genes (19): APOA5, MBL2, FGG, ACTA2, UCP2, APOC3, CD40, PDGFRB, CETP, CAV1, MMP9, LPL, GPX1, LDLRAP1, MVK, PITX2, TNFRSF1A, VEGFA, CIITA
